Gene lists read by software from the paper's tables and supplementary files (Rummagene). Names were converted to human gene symbols, whatever the organism studied; row order is not kept.

Genes (82): ADIPOQ, AKAP12, ANO2, ANTXR1, APLN, APOC1, AQP10, ASMT, ATP6V0A4, BEX2, C2orf68, CAVIN2, CEP112, CEP126, CFAP251, CHRNB4, CLEC18A, CLTRN, CPS1, CREB5, CTAG1A, DNAJC25, DSTYK, DTX3, EFEMP1, FGF1, FOXF1, FYN, GAPT, GIMAP2, GTPBP4, HEXIM1, HIVEP3, IFNLR1, IL18, IL1B, IQCH, KIAA1549, KRTAP9-4, LAMA1, MAP1B, MAPK4, MCF2L, MITF, MORN5, MROH1, MYO5C, NABP1, NPAS2, NR4A3, OVOL2, PABPC1L, PAFAH1B1, PCDH18, PCDH9, POGLUT1, POLQ, PPP1R14C, PPP1R3E, PTGR3, RASSF2, RNF112, SAMD5, SCAND3, SERPINB13, SLC22A3, SOCS2, SPATA17, ST3GAL6, ST6GAL1, STK17A, STK32B, STXBP5, SYNCRIP, TCIM, TIMMDC1, TLR4, TMEM39A, VWF, WDR19, ZCWPW1, ZNF23
Column: supp_gku278_nar-03278-v-2013-File015.xls-Upregulated_genes-Unnamed_2
Caption: SUPPLEMENTARY DATA

Genes (124): ADAMTS9, AKAP8L, AKT1, APOB, ARHGAP27, ARL4D, ARMC12, ARMC2, ASGR1, ASH1L, ATP11C, B4GALT7, BAALC, BAX, BEND2, C17orf67, C6orf58, C6orf89, CAMKK2, CANT1, CASKIN1, CCR6, CD69, CDC42EP5, CDK14, CEL, CENPB, CEP250, CFI, CHCHD2, COL13A1, CRYBG2, CXCR3, CYP3A7, CYP4A11, DGCR8, DMBX1, DMKN, DPYD, DVL1, EIF5A, ENSA, EREG, EYA1, FEN1, FGFR3, FLOT1, FOXE1, FOXP1, FOXQ1, FXR2, GDNF, GET3, GPR20, GPR87, GRIK2, HBE1, HBG1, HFE, HLA-E, HLA-G, HOATZ, INAFM1, IRF1, JPH3, KLF13, KLF16, LDHB, LILRB1, LINGO1, LOC728392, LRRTM4, LST1, MAST1, MECOM, MTHFR, NFATC2, NKX2-8, NPR1, NUDT11, OR51B4, OTUD1, PCDHA8, PDE4D, PDPR, PER1, PGK1, PKN2, PLD4, PPARGC1A, PRR5, PSCA, PTPRN2, RASSF1, RHOV, RNF39, RREB1, SCRT1, SEMA6A, SH2D3A, SHOX, SLC25A42, SLC30A8, SLC6A12, SMPD4, SNTA1, SNTB2, SNX21, SOX1, SOX3, SPPL2B, ST3GAL4, TAGLN, TMEM154, TNFSF15, TRIR, UNC13A, UNC13D, WIF1, ZC3H12A, ZFPM1, ZNF292, ZNF467, ZNF622
Column: supp_gku278_nar-03278-v-2013-File015.xls-Downregulated_genes-Unnamed_2
Caption: SUPPLEMENTARY DATA

Genes (5): COL13A1, FEN1, HBE1, HBG1, RHOV
Column: supp_gku278_nar-03278-v-2013-File015.xls-Downregulated_genes-Unnamed_9
Caption: SUPPLEMENTARY DATA

Genes (125): ADIPOQ, AKAP8L, AKT1, ANO2, APLN, APOB, APOC1, ASH1L, ASMT, B4GALT7, BAX, BBC3, CAMKK2, CASKIN1, CCND1, CCR6, CDC42EP5, CENPB, CFAP251, CFI, CLEC18A, COL13A1, CPS1, CREB5, CTAG1A, DIDO1, DMBX1, DMKN, DSTYK, DTX3, DVL1, EIF5A, ENSA, EREG, EYA1, FEN1, FGF1, FGFR3, FOXE1, FOXF1, FOXP1, FOXQ1, FYN, GAPT, GATA2, GBP5, GDNF, GRIK2, GTF3C4, GTPBP4, HEXIM1, HFE, HIVEP3, HLA-E, IFNLR1, IL18, IL1B, INAFM1, IRF1, KLF13, KLF16, LAMA1, LDHB, LILRB1, LINGO1, LST1, MAP1B, MAPK4, MCF2L, MECOM, MITF, MORN5, NFATC2, NKX2-8, NPAS2, NR4A3, NUDT11, OVOL2, PAFAH1B1, PCDH9, PDGFD, PER1, PFKFB3, PGK1, PPARGC1A, PPP1R14C, PPP1R3E, RASSF1, RNF112, RNF39, RREB1, SCAND3, SCRT1, SEMA6A, SERPINB13, SHOX, SLC22A3, SLC30A8, SLC6A12, SOCS2, SOX1, SOX3, ST3GAL6, ST6GAL1, STK17A, STK32B, TAF13, TGFBR2, TGIF2LY, TLR4, TMEM154, TNFSF15, TRIM62, TRIO, UNC13A, UNC13D, VWF, ZC3H12A, ZCWPW1, ZFPM1, ZNF23, ZNF292, ZNF467, ZNF622, ZSCAN16
Column: supp_gku278_nar-03278-v-2013-File016.xlsx-Sheet1-Unnamed_1
Caption: SUPPLEMENTARY DATA

Paper: PMC4041451
